Paper: PMC8914124
Gene lists read by software from the paper's tables and supplementary files (Rummagene). Names were converted to human gene symbols, whatever the organism studied; row order is not kept.

Column: mmc2.xlsx-Sheet2-symbol
Caption: Table S2
Genes (279): PIK3CA, CHST15, MEF2D, KRT15, COL6A3, WWOX, CA4, COL12A1, PSMD1, DSC2, LPAR1, ETV5, TPX2, ASPM, KLF9, ABCA4, KIFAP3, IL6, NRAP, SALL4, GRHL3, TGFBR2, SHH, PRIM2, KIF20B, BMPR2, E2F1, CDC6, ECT2, DCLRE1A, DYNC1H1, POLD1, MAD2L1, S1PR1, TG, CDC45, GRIN2D, MND1, RRS1, KLK6, PRKCD, COL1A2, SPC25, ABCA8, CXCL8, FEM1B, C1QA, CHAF1A, BRAF, MEIS1, CLCA4, FLT1, CDKN1A, AMPD2, SATB2, CDK6, CCNA2, RCC2, STC2, TEAD4, TCF7L2, CD177, SHISA2, TDO2, ADAR, TRIM25, STX16, BRCA1, DSN1, FN1, CPAP, CDKN2A, UBR4, PCBP1, CLTC, VCL, TTK, ITGAV, C2CD4A, SMAD3, PHF20, CAMK2D, MAP2K4, HIP1, IGF2BP3, CSE1L, BLM, CTHRC1, ITSN1, CSF1, NR2F2, TOP2A, ADAM12, CYP17A1, FGFR2, MAP2K6, FLNB, PGM1, CAMK2G, ACSL6, KLK10, SPTBN2, CACNB1, NCAM1, RBFOX1, POP1, HECTD2, RFC3, GCNT2, ACADM, C7, CUL1, DCN, CSMD1, HSPB8, PDX1, CHGA, CYP26A1, ZFHX4, ANGPT2, PLCD1, MMP7, COL5A1, STRA6, NXT1, CA2, MMP1, FUCA1, WNT5A, ASCL2, VCAN, RNF114, CLDN1, STAT1, CLU, CEP72, TTLL4, CXCL1, CENPF, TRIB3, PDE4D, SCNN1B, NBN, MYH11, TWIST1, KRT80, ADH1B, COL4A1, RIOK3, MET, PTEN, SLC13A3, TLR3, WDR75, CASP7, ARID1A, INHBA, AXIN2, MAP4K4, TIMP2, PLAC8, EVA1A, TNFRSF12A, COL5A2, PMAIP1, EPHB2, ANK2, ANK3, FOXC1, RAF1, DNMT1, WNT2, SMARCC1, FBXO32, MYOM1, EXO1, SCG2, PMEPA1, ESM1, PDGFRA, B2M, KAT2B, CDK8, TCN1, AQP8, SMIM19, IRF4, FOXO3, GRM8, PLD1, MCM3, CLEC5A, MAD1L1, CHP2, MFAP2, DUSP4, COL11A1, LRRN3, PJA2, UBE2C, ITGA2, DDX10, DIAPH3, MAP3K8, THBS2, SQLE, CTNNB1, LIG1, COL10A1, RCL1, ATP11A, KIF23, IL6ST, PDP1, VPS4B, CENPE, CDH13, STIL, CKAP2, DPT, A2M, SLC26A2, ATP8B1, SLC6A6, NUP205, APC, BCL6, ADCY6, CSRP1, CDC5L, GAD1, FOXQ1, MKI67, FAT1, PTAFR, HIF1A, SULF1, RBL1, CBX8, CA1, ETV4, PRDX6, SLC4A4, GPNMB, ACTA2, CDH3, CA7, UBA52, TENT5C, SOX9, EIF4G3, CDH11, SOX11, MCM6, CTNNA1, DHRS9, ASXL1, SLC20A2, ANPEP, FBXO5, TRIM24, ENC1, CDC7, CASQ2, PHLDA1, VAV3, TNFRSF1A, HMCN1, KIF11, TRAIP, TBC1D4, RRM2, THBS1, BTRC, ISLR, DNMT3B, BNIP3L, PLCE1, ADAMTS6
